Paper: PMC12775242
Gene lists read by software from the paper's tables and supplementary files (Rummagene). Names were converted to human gene symbols, whatever the organism studied; row order is not kept.

Column: 13770_2025_Article_765.nxml-Table_1-Top_DEGs_in_fetal_MSCs_compared_to_adults_MSCs
Genes (19): ST6GALNAC5, SORL1, ACAN, PDE1C, LSP1, COL6A2, PGF, BDKRB1, TBX15, RTN1, CRLF1, COL6A1, IGF2BP1, MYRF, SHC3, ENPP2, CYGB, IL1B, DSC3

Column: 13770_2025_Article_765.nxml-Table_2-Top_DEGs_in_smumf_cells_compared_to_UC_MSCs
Genes (12): IFITM1, MT-ATP8, MICOS10, MSMO1, HMGCS1, H3-3A, POTEE, TAX1BP3, RPL26, PSMA6, TOMM5, EIF3CL

Column: 13770_2025_Article_765.nxml-Table_3-Top_DEGs_in_the_early_passage_of_smumf_compared_to_the_late_passage_of_smumf_cells
Genes (11): SFRP1, HS6ST2, SCN9A, PPP1R14C, TMEM255A, STXBP5L, SBSPON, AQP1, TAFA5, CACNG8, FGFR2

Column: 13770_2025_765_MOESM1_ESM.docx-0-Top_DEGs_in_AD_compared_to_fetal_MSCs
Genes (33): PLCB4, ITGA5, PCDH7, EMILIN2, TMEM200A, TOR4A, KRT16, JAK1, APBB1IP, BDKRB1, COL4A5, CYGB, PLEKHA2, AMIGO2, PITX2, IGF2BP1, ACAN, ITGA7, ENPP2, DSC3, KIAA1549, OGFRL1, A2M, RAB23, MYRF, CRLF1, PCDH18, KRT8, LSP1, SHC3, TBX15, ABHD5, PCDH10

Column: 13770_2025_765_MOESM1_ESM.docx-1-Top_DEGs_in_AD_compared_to_BM_MSCs
Genes (20): ACTA2, IGFBP2, DYSF, THBD, MMP1, COL8A1, PI16, CLDN11, MXRA5, EPHB2, PTGS1, IL13RA2, SRGN, PKDCC, EPB41L3, IGF2, PLCB4, AMIGO2, EDIL3, SFRP4
